Paper: PMC7661525
Gene lists read by software from the paper's tables and supplementary files (Rummagene). Names were converted to human gene symbols, whatever the organism studied; row order is not kept.

Column: 41419_2020_3187_MOESM7_ESM.docx-2-Primer
Caption: Supplementary Materials
Genes (11): AICDA ACTB SPIB XBP1 MYC BCL2 BCL6 PRDM1 ID3 IRF4 PAX5
